Source: Rummagene, which extracts columns of genes from supplementary tables. Genes are given as human symbols even where the study used another organism, and not in the table's order.

Genes (13): PTEN, XRCC2, MRE11, RAG1, RAD51B, RAD52, BRCA2, BRCA1, DMC1, ATM, RAD50, RAD51C, RAD51
Column: 12885_2025_Article_14692.nxml-Table_1-Gene_symbol

Genes (7): LIG4, NHEJ1, XRCC6, DCLRE1C, PRKDC, XRCC5, XRCC4
Column: 12885_2025_Article_14692.nxml-Table_2-Genesymbol

Genes (6): XRCC4, BRCA1, BRCA2, RAD51B, XRCC5, RAD51
Column: 12885_2025_Article_14692.nxml-Table_3-Gene

Paper: PMC12895930
